Source: Rummagene, which extracts columns of genes from supplementary tables. Genes are given as human symbols even where the study used another organism, and not in the table's order.

Genes (1326): SOD1 CXCL3 FSCN1 SELENOK GH1 ZBED2 CDH5 REN PLCB3 IKZF2 PADI4 HMG20A HMGA1 CEBPA RGS10 IFNL3 ATF4 TNFAIP3 JUND E2F5 COPA NSD2 TRAF5 IPPK CDCP1 XPA SPI1 VEGFA DEF6 AGT TLR5 SH3GLB1 IL17B ADAMDEC1 LPAR3 NFIL3 LRG1 CD276 RNF138 TAFAZZIN EZH2 STAT3 ZC3H12C IL18BP NCOR1 IL1RAP FBXO42 IGFBP2 LAX1 GCM1 TNFRSF6B CCN2 NMRAL1 BLACAT1 FCGR2A ARID3B VEZF1 METTL1 NCF1 WNT5A GLI2 COPS5 FGF10 KDM4A HNRNPD ATM PPARG FOXO1 CSTB IFNE IFNA4 TGFA SAFB TRIM28 IVNS1ABP TRA HSD11B1 PDK1 RBL2 WWP2 KCNJ10 SENP3 COL1A1 PTPRR TET1 GSE1 MYC RAB10 SENP6 IL27 CD14 RPS6KA5 STING1 CDKN1A APOD ELOVL2 CREB1 HAVCR1 HDAC1 FCGR1A FANCA UBE2I DIABLO AGRP LMNB1 ALDH2 STAMBP MAPT TNFRSF13B TNFSF9 DGKZ PPARGC1A PKNOX1 VCP IL33 GAS2L3 RETN ABCC8 PRKCB FASLG CDH1 APC ADRB2 LDB1 VCAN HDAC5 EHMT1 NPM1 IKBKG PARK7 IL1A PIM2 PELI1 TNFAIP2 TNFSF14 EGF WRN TNKS CLCN1 PEG3 S100A10 MECP2 FLT3 FN1 AR DNASE2 NOTCH2 EGR3 CD34 VDR TRAF3 PPP1R15A SELPLG IL7 MAPKAP1 IL10RA CAT LGALS9B PRDM1 CYBA TAF6 RELA ADRA1D FBXL16 ELK4 MEF2A ACVRL1 SMARCA4 MVP CAMP ITK IRF5 SYT11 SPTAN1 CEBPE CTTN MSR1 FGF3 PIK3CG MAFF PCGF2 TAL1 DHPS SGCB RNASEH2B CPT2 GSK3A SMC1A CSK APBB1 USP22 CERK TSPO CD163 MET ADRA1A NPC2 ARRB1 HSPD1 SEMA3E SHC1 PXDN SRPK1 ANXA2 TARDBP NRG2 SRF SLC12A6 TP53BP2 TIFA DICER1 CLPP COL18A1 MAPK14 IKBKE GPR132 CGAS ZNF300 FSHB SCARB2 GABARAPL1 TNIP3 CX3CL1 TASL IFNL1 PIK3R1 NFKBIB HSPH1 PYHIN1 CLU POLDIP3 BRD4 ATG7 ACTL6A PRKAA1 CHEK1 CBX2 HSPA8 TRAF6 TBX2 TP53 MERTK MAP2K5 CDK2AP1 MTA1 CCDC88A RACK1 POLG2 GABARAP NQO2 ZBED6 TOP1 INSIG1 RPL11 APC2 CCND1 CEMIP PCDH11Y FKBP1A CSF2 FCGR2B ERBB2 IL6 SPRY2 TNFRSF4 SOCS1 PRNP CBFA2T3 TNFRSF9 WNT16 SYVN1 F2 HIC1 AP3D1 H1-2 TAF1C RNF144B APOL1 TCF7L2 CTNNBIP1 BCL6 IL12B DOK2 PPP1CC CD84 LAMA5 OLR1 NFKBIA APEX1 HMGB1 IL10 BCKDK STAU1 PRKCA TDO2 PIP5K1B MST1R LCN2 TFEB CD4 AHNAK JAK2 CLEC12A TSC2 APOC1 PPP5C LDLR GATA3 RNASEH2A BCL2L11 CSNK1A1 TLR2 CSNK2B DAXX DCN CD160 PTAFR BLM TSC22D3 TAC1 IL20RA CLIP1 DRD5 SIAH2 TRIM24 IL1RAPL1 SWAP70 EZH1 MAS1 CD22 PRKCE IFIH1 TGFBR1 NAB2 IFNK KMT2D ETV7 IL21 ZMPSTE24 CTBP1 RAN EIF4A1 DHX9 MS4A1 NLRC3 TNFRSF1A ELL CD70 ACKR2 MLST8 MXD1 CD200R1 IKZF3 ARHGEF2 TSLP PAGR1 FZD7 BMX IFNB1 STAT5A PDE10A ATP1B1 EDN1 SLPI PF4 C5AR2 PLK4 MEF2D ERF SUPT16H LNX2 CASR BTNL2 EPAS1 FYB1 ZBP1 IL1B NOTCH4 DPH5 IFNAR1 OVOL1 GSK3B MAP2K2 ALK BMP7 PDE4B PLA2G4A GFI1 BCOR ISG15 NEK7 HMGXB4 DNMT3A ERVW-1 GFI1B CD3E SLC16A3 MSRA CCL11 HDAC3 RHOA KEAP1 CXCL10 DEK PARP14 PTP4A2 IL11RA ENPP7 EIF4E C3 ANG NPSR1 POU2AF1 NEK6 NFKB2 CDK5 RAPGEF1 PRKCD OSCAR SOX2 BRD2 IFNL4 FOXC1 KDM1A TFPI2 ITIH1 CHD1 ITGA5 NOS2 TNFRSF10A PTGER4 BRMS1 CASP8AP2 ARL5B EIF4B PDK4 HNRNPA1 MFNG MAPK1 BCL2 TYK2 KLF6 TEF SAMHD1 ZNF366 NBN PIAS1 NOTCH1 RB1CC1 DVL2 KCNA3 STAB1 PRDM5 TNF FOXP3 HMOX1 TACR1 NOX4 TRPV4 IGFBP7 CSF1 MDK HOXA10 PLAG1 SSRP1 PRKCQ ESR1 XPC CAPN1 RORC NFYA MXI1 KLF4 CCR5 LIF KCNIP3 ADIPOR1 IFNA10 MAPK9 HDAC6 NFKBID CXCL13 TNFRSF8 PSMD10 HSPG2 CHUK MARK2 PTEN TRPM2 RNF216 IFNA16 IL27RA UCP1 HEMK2 SOX3 PTGER1 TRIM32 CLEC6A HUWE1 ERG B3GNT2 HNF1B PAF1 IRAK4 EIF4EBP1 MYD88 MAPK8IP1 NONO IL4 RNF152 OPA1 ING4 PLIN5 ACP1 ADORA2A MAP3K7 SOX1 KRAS CYBB EIF4EBP3 IKZF1 CDC73 TOLLIP PDPK1 SLC6A1 MC4R SMPD1 PLAAT4 LPL PYCARD PAWR SQSTM1 VIP PRKCI NRAS BST2 ARL11 PAX5 GIP PML PARP1 NUPR1 CXCL12 CPT1B FOXO4 GJB2 PROCR CTNNB1 CTR9 BTK CARM1 NRP1 GNA14 PTPRC AHR TNFSF15 GPX5 LCOR TLR7 APP IL13 USP25 SHARPIN UCHL5 HCAR2 ZBTB33 NLRX1 DOCK2 PIAS2 TCL1A SP1 CD44 GIPR LRPAP1 SYK SALL4 KLF1 ESRRA SOX11 APOE PLK2 MARCKSL1 AKT1 IFNW1 TRIM21 IDO1 TRPC1 PTP4A3 LMO2 IL15 IRF4 BACH2 HSP90AA1 FANCC HOXA9 EZR LAMP2 PNPT1 ATR ADAM17 STAT1 ADCY7 TRIM37 IRF2 IRAK3 NEK2 NOD2 GPC3 PRKN KIT BRAF ANGPT2 XDH MMP2 MED13 IL2RA AHI1 CBX5 TERF2 CLEC10A ATG5 CISH CTSG IRF3 FOXL2 KLF3 IRAK1 GAPDH AIM2 PRMT2 DPY30 IGBP1 GPX1 RCAN1 C1QTNF4 KLF11 FEM1A GCA NLRC5 CXCL2 GLUL LEP LILRA5 GRN RBP4 CD2 GJB6 MTOR TRPC6 ULK1 PLCG2 MAVS DOK1 CMKLR1 MAPK13 PLEC TIMP3 CD40LG SETDB1 IL19 PPARD TBK1 SGPL1 CSF3 TREX1 GNAQ JAG2 LGALS3 TRIM14 VASP GLRX PDX1 TP73 PGF TLR3 FAS DDB1 CCL5 NCOA5 ZNF768 GNB2 LAT2 TICAM1 C1QTNF1 LYN RAF1 PTPN11 SLC22A5 XIAP CD81 MIF SH2D5 LTBP1 SELL IL18 CTH PRL CD300E PNPLA7 PTK6 POU2F2 IL2RG FGD3 IL37 GPX4 MAP2K3 BAK1 GPR15LG IKBKB DNMT3B MED1 UTRN AXIN1 CALCA CDKN2A ST6GAL1 PRMT7 FSTL1 BANP RARA IFNGR2 LGR6 SOCS3 FGF2 ASCC1 AKIRIN2 RUBCN USP18 THBS4 NEIL2 SRGAP1 HSD17B14 KLF7 PPP2R5A TRAF3IP2 PPP1R1B LUM MARCHF2 PTPN6 ATF3 EP300 PCSK9 C1QA PDK2 STAT2 PTPN22 IFI16 LEF1 TICAM2 TNK1 LRP5 ADA SIAH1 MAP3K8 CLEC4G C1QBP CTF1 VAV1 CNTF TNFSF4 BICD2 SPATA2 PGR IFNA6 OSM TGM2 KLK1 EBF1 CCK SMYD5 CSNK2A1 OGG1 CD180 GJA1 IRF7 HDAC11 CD5 NASP ORMDL3 LILRB4 UXT SARM1 TCF3 HGF SIRT2 FBXO44 DDIT3 CACNA1A SNAPIN POSTN CUL4A CNOT7 TXN TCF4 IL23A RAPSN FGF1 MAPK7 FCAR CEBPB HLA-C DUSP1 KHDRBS2 GPS2 IGF2R UNC5B S100A9 BECN1 ELANE MAPKAPK3 SNRK CSF1R BRCC3 BAX EIF2AK2 CRIPTO KDM4D EGR2 STIM1 STAT5B FANCD2 ABL1 TFRC NTN1 FOXO6 NCR2 AHCY IRF6 XRN2 DVL1 CXCR4 NFATC2 MAP3K3 ASNS MDGA2 NCOA1 LGALS1 ABRAXAS2 EIF2AK3 SOCS6 MYOD1 MALT1 HECTD3 ARRB2 RIPK2 LBP SMARCB1 NPC1 NPR1 LCP2 PER3 BLVRA SLC9A3 OSMR PAX3 TOP2A BRCA1 KAT5 IFNA5 TREM1 SLC27A2 DCC DDB2 PRDM16 ZNF598 SPHK2 AIRE NFATC1 STAT4 THPO CITED2 TET2 CHADL CD80 IL17A ZFP36 PLK3 TFDP1 LGR4 AKAP10 RAG2 ARG1 ANGPTL7 PARP9 DHCR24 RGMB METTL3 SOAT1 NTRK2 STAT6 TIRAP ARHGAP21 A4GALT HOXA3 PTGS2 SFTPA1 FOS MIA RASSF6 RPS6KA4 FLT3LG EPOR TNFSF13B IFNG CCNE1 IMMT IL12A NCOA2 FADD TCF12 LAIR1 CAVIN1 PHLPP2 NGLY1 PROKR1 TNFSF18 NDFIP1 CEBPD FOXO3 XCL1 TGFB1 SIN3B NGF F7 DHCR7 ASAH1 TUG1 BCL3 TNFSF10 EBI3 CCL3 CD300LD C1QTNF6 HCAR1 NHERF2 UBD OAS1 PPP3CB FTO USP4 SIRT1 IFNA21 NKX3-1 ICOS SASH1 S100A8 IFNA14 ROBO3 CTNND1 MYB BPI LETMD1 PROC DUSP11 DRAP1 MAP2K4 C5 TET3 CTSS CDK6 CD247 ETS1 PLP2 UBA7 IL31RA CBL TXK CFLAR RFNG ITCH KLK5 TSC1 IRF9 JUNB RNF122 COP1 P2RX4 SETD7 SLC15A4 CERS2 NRG1 CXCL8 MAP2K1 JAK1 LFNG PIK3R2 EGLN1 UPF3B CBFB SUMO3 SOCS2 TLR9 MAPK8 ZNF385B IL26 GDF15 PPP2CA SRC CXCL1 LECT2 SMAD1 ATP6V0D2 RELB DEPTOR MMP8 BBS12 SMARCA1 NKX2-3 MUC1 WT1 ZMYND8 MAP2K7 IL3 PDE4A DLL3 POU5F1 SP110 CDK19 PRF1 DBX1 SRCAP SLC52A1 NQO1 HIF1A E2F1 CELF1 TAFA4 NLRP12 P2RX7 FABP5 GMNN NFKB1 BHLHE40 MAP3K14 APOA1 CD69 APCS SGK1 HRH2 SMARCA5 PTK2B IFNA17 CD28 KAT2B TYROBP CBFA2T2 CFTR LGALS9 KLF5 SUPT20H TERT RNASEL TNFRSF25 PANX1 EEF1A2 HCK IRF1 PPP4C IFNAR2 HNF4A RPP38 RYBP PTPN12 HLA-G POR ID3 TRIL TFAP4 CARD9 GSTO1 ELF4 SMAD7 TXNRD1 NF2 BAG2 JUP RABL6 GSR PRKAA2 IL10RB TOPBP1 JAK3 TCF20 PCBP2 TWIST1 SH3KBP1 TKT RC3H1 UBA2 SP3 IL24 DNAJB4 YWHAQ KITLG PGK1 HRAS LRBA CASP8 PRKDC BCAR1 TYMS ATP8A2 SERPING1 HSPA9 PDLIM2 IFNA7 SETD4 RPTOR MMP9 MAPKAPK2 WWTR1 MKNK2 UCHL1 TRIB2 ERN1 GAB3 SPON2 RPS6KB1 ORAI1 REL DHX15 VIPR1 PHF6 CXCR2 TOX MSC ZMIZ1 IGF2 IFNGR1 ZC3H12A CLOCK SIGLEC1 PTX3 USP7 TNFRSF1B CASP10 CCN1 DOCK8 VHL TLR4 TLN1 FIGLA PTH BIRC7 MNT SREBF2 LAT RUNX1 IFNA2 CPB2 FRK FZD9 ETS2 IL1R1 PI4K2A PON1 GAB2 RIGI EIF4G2 ITGAV ZDHHC1 TRIM6-TRIM34 JUN SGMS1 PDE3B PRKD1 ID2 SPHK1 HAVCR2 USP19 ARNT NUCLEOLIN ZBTB16 GNB1 CHRNA3 IL2 STEAP3 LIPG IGF1 BIRC2 ILK SMPD2 VLDLR RBPJ ITGAL KLK4 POMC CRY2 RPSA TREM2 NGEF SP2 ZBTB14 TNFSF11 WAPL IFNL2 LRRK2 RBCK1 CBLC IRF8 EGR1 INAVA ZSCAN4 RNASE2 CRY1 CTLA4 TRIM38 MST1 PIMREG EGFR SLC13A1 RNH1 PDGFRA GLI1 NR3C1 ADGRE2 PTPRJ IL1RN PLTP ZBTB10 FLT4 DCAF1 MYOC STAG2 SERPINE1 CD24 NCOA3 PRTN3 SNCA MAP3K2 CD274 RAC1 LRRC19 MAD2L1 TNFSF12 GNA15 TAP1 F2RL1 STUB1 CLEC4E ITGAM ZC3HAV1 TAPBP NCF4 CD38 F13A1 RNASE1 MAOA USP28 MKI67 PLK1 TAB1 GABARAPL2 IFNA8 ATAD3A ESR2 TRIM8 EIF4EBP2 IRGM IL5 TRADD MAPK11 RHOB KLF2 STAP2 IFIT2 SAMSN1 RARRES2 AURKA ELK1 MOAP1 SEPTIN4 ERBB4 MITF SS18 IFNLR1 PKNOX2 IL6R EXT1 BIRC3 AKAP12 FZD1 ELAVL1 IL18R1 IL31 SATB1 CD40 IRAK1BP1 ATXN3 PLA2G7 TGFBR2 ZNF395 SH3RF1 EP400 DUSP10 PAK1 ADAR TBC1D23 CREBBP COQ7 RBL1 CNOT3 MAP2K6 IL32 PIM3 SKP2 LMNA RARB LRRC32 ADAP1 RPL10 RB1 GCH1 DAB2IP SMCR8 SLIT2 HNF1A WDTC1 RAG1 SEC22B ARID5A GNA12 PIN1 LAS1L PIM1 DSCAM
Column: elife-100197-fig1-data5.xlsx-SibT21_IFNvsCtrl_Upstream-Upstream_Regulator

Genes (956): CASR SOCS1 TP53 IGF1R STXBP3 GNAI2 UCHL1 FN1 STING1 CHRM2 ELAVL1 CLTA SP1 GNB2 STAT4 ABCB4 RNF5 DDX39B SLC13A1 ERG SOX11 IL33 SAFB PPP2CB ATF1 EGR1 RORC RUNX2 CDC20 SKIC2 HGF ZBED6 NSD2 INSR MAPK9 SMURF2 NR3C1 OSCAR RNF138 CCL11 HMOX1 MAPK3 THPO MAD2L2 DDX25 RPTOR TNFAIP3 IFNAR2 METAP2 TGFB1 XBP1 SERPINA1 MPZ RGN ADRB3 GDF2 FOLR1 LGR4 PDE8A TCF12 JAK1 F2 EIF4A3 RABL6 TNFSF11 PRKCE BDNF SREBF2 YAP1 ZNF43 JAG1 MTOR PPARA JUN CDK8 MAP2K3 BCL6 CDK19 RBBP9 FOXO4 CMTM8 CREM MFAP5 FOXP3 THRB IL6 CHUK CCL5 STXBP2 PEX5L M6PR PC CREB3L2 SMURF1 PLK2 IFIT1 MAPKAPK2 PIK3R1 GABPB2 IFNL1 HIF1A PBX3 ATF4 PPP2R5C HSPA5 AGT LYL1 KLF15 GRK5 SP110 BRAF AHCY RPS6KB1 IFNA4 NGEF STAT3 PF4 FNDC3B LARGE1 DEPTOR KCNE3 ERN1 CSF3 EHHADH NTRK1 DYNLT3 KDELR1 EBF1 WFDC1 ZNF395 GLI3 FGF10 PTN CDKN1B EDN1 CXCL12 IL12B ADCYAP1 PPIF SH3TC2 EXOSC10 SS18 MAML1 MED13 RELB NOTCH1 TAF6 PDX1 PRMT5 SGPL1 PPARG CYB5R4 PITX2 POR VEGFA LILRB3 CLDN4 COP1 USF1 TFEC TERT NFIL3 CALCA MEIS1 ADIPOQ ACTL6A ATF3 DDIT3 MED1 TBX2 E2F1 CD40LG TP63 SMARCA4 ID2 EPHX2 PDLIM2 ITGB2 ELOVL5 YWHAZ GAST SPOP RNASEH2A TFRC NFAT5 ELOVL2 BCL2 PTK2B MAVS MGAT3 CCL15 APP GLUL CD5 PLCG2 CTR9 TLN1 S100A8 PRKAR1A ACLY ZNF613 ZNF431 CDKN2B CLIP1 TAFAZZIN HNRNPD IL10 LASP1 SUPT16H GPER1 CTNNA1 MEF2A CX3CL1 IRGM STAT1 ELOVL3 OSM DPH5 IL10RA FBXW7 TRIB3 CCL7 EIF2AK4 CLEC11A TBK1 HOXA11 RRAS2 MAP3K14 PLK4 MAPK1 ZNF665 CD70 GAPDH ZMYND8 NPM1 IL24 WT1 DOCK8 LPA MYOD1 CDKN1A IKBKB SPP1 ZBTB10 PDK1 IGFBP5 MUC1 PTGS2 KRAS FLT3 USP47 IRF3 TLR7 LOXL3 SOX4 SERPIND1 INS ATP7B NCOA3 MAX CLOCK FA2H GPS2 SRSF3 MTA1 IRF9 BNIP3L RBL2 NFKB1 TIFA MYD88 SPI1 CAMP IL5 TSC2 HOXA9 CDH5 LCP2 CDKN2A AMBRA1 TAL1 LPIN1 DBI MAPK7 IFNK CHRNA3 CD276 DUSP16 GFI1 ASCL2 ANGPTL8 ESR1 HDAC5 ZNF254 EDN3 ETV5 CYSLTR1 MIEF2 BRCA1 VCP PAX5 CD38 NRG1 UBE2E3 CNTF IKBKG BMP7 E2F4 NFYC SYK KLHL15 PISD IL7 PRKCD MACROD1 HSF1 AGPAT2 PCBP3 TRIM32 ANG LIPE KLF5 RTKN MLXIPL CLTB EIF4E HCAR2 KDM1A CSF1 IRAK4 ETV7 RNF167 RELA FOXC1 APOB PRL SMAD7 SLC39A14 UBA7 BCAP31 NFATC2 VDR STXBP1 ZNF100 SRC SMAD1 FOXC2 LCN2 DDIT4 KMT5B IDH1 RNASEH2B SASH1 NR5A2 SNAI2 SLC22A5 SFTPA1 HMG20A INSIG2 APAF1 RPL39 GSE1 XRCC5 GH1 SMARCA2 MAPKAP1 ABCA1 SRSF1 NAB2 EGFLAM MAFB SPARC IL27 LMNA NUPR1 BICD2 GSTO1 COL10A1 ID3 WBP2 ACVRL1 SLC6A1 SIRT2 TCF7L2 RGCC THBS4 SLC17A6 MFSD2A BMP15 UBE2I SIRT1 PML GATA1 FAS CD164 FASLG IL17F CUL1 SMARCE1 RPSA CHKB BCOR RC3H1 NCR2 CEBPA BRD4 SERPINA3 IFNG NR1H3 SUZ12 CD4 PRKCI PRNP PARP9 SOCS2 RIGI PRKCA HSD11B1 OVGP1 ACKR2 TMEM208 EGFR TGFBR1 IKBKE ZFP91 ESRRA EIF2A KCNJ10 DUSP5 CARM1 CCL3 CREBBP PDGFB COMMD1 MIF POLDIP2 LAMA5 PLK1 ZFP36 AKT1 TCF3 KITLG AR GDF9 ILF3 TNFSF10 TNFSF14 IKZF1 ETV2 NCF4 SBDS EPO GNL1 TREM1 REL MOG FBXO42 ACSL4 ITGAV NGLY1 STAT5A JMY FGF19 RBCK1 STARD5 CD2 EBI3 MRTFB PARP1 CTSO HINT1 BTK SKA3 PIK3CD ATM TLR9 UCP2 TOX2 MMP1 POU2AF1 TRIM28 TFE3 TMEM79 STAG2 RAC2 MAP3K4 BCL3 EGFL7 E2F6 CD40 NOD2 PSMB11 WAS DUSP1 SFRP1 MLX CPT1B GNA15 GPRASP1 LRRC32 FLCN CXCL2 ACSS2 RNASE1 SCD POU5F1 FDCSP ZC3H12A ACACB GNB1 NAPA NQO1 SUPT20H TLR4 EIF2AK3 ATR PSMC1 INTS11 TRIM24 IL3 WWTR1 JAK2 USP18 PRDM16 RAC1 QKI CCN1 POU2F2 PGR NEO1 E2F3 NEK6 NANOG ACACA EIF2AK2 GATA3 FMO3 IGF1 TGM2 TXNIP STAT2 MAOB CHI3L1 CTNNBIP1 GABARAPL2 ANGPTL3 NAALADL2 UBE2L6 ZGPAT MAP2K1 CISH APOA1 CREBZF NR1H2 HOXA3 FBXO44 NPSR1 IFI16 IQSEC1 LIN28A CFTR TSC22D3 CREB3L1 NFKBIB CTLA4 COL4A1 HDAC3 LAS1L SAMSN1 BLVRA NCOR1 GTF2B IL12A TGFBR2 GOLPH3 PTP4A2 LDB1 LOX TPH1 MYB CCN6 CCAR2 ASGR1 ALDH1A1 ESR2 SCAP HOXA5 CD14 A2M GNG2 HDAC10 CCDC22 PROK2 CCND1 LAMTOR1 NFYB ZBP1 IKZF2 WNT5A BMI1 SATB1 PRKAA1 IGBP1 HSP90AA1 SNAI3 IL1A LTBP4 ZG16B MYBL2 KIT ARRB1 PSMB9 KDM5B BIRC3 INSIG1 ERBB2 SMAD3 SIN3B TUG1 ADRA1A IMMT MAP4K1 RIPK2 CETP OBP2B SGPP2 MYC FBXO46 NUMB MC1R NQO2 IRF4 CYP3A4 BRD2 STAT6 TLR3 AHR FCGR2A MS4A1 IL4 CBFB KLF6 RIF1 ARNT EMD SLC5A8 YY1 ZIC5 ZNF429 ZNF85 EIF6 H1-6 ABI1 GNA14 DNMT3B STK11 JUNB SENP3 PNPLA8 RPS6KB2 RBM5 NFATC1 ETS1 PLA2G10 MANF MBOAT7 PPIP5K1 HRAS GNMT IRF1 IL17A PMM2 TYR CTBP2 PARP2 STRN PKNOX2 EZH2 NEU3 RB1 SMARCC2 ADRA1D SEMA3A IFNAR1 PRKAG3 ARID3B CRTC1 HMGXB4 BMP10 EGF MAD2L1 EPSTI1 CEBPB LEP ZNF507 ARHGAP31 IFT88 IL1B RASSF8 EPCAM MAPK8 MBTPS1 CDCA4 ASCL5 NRG2 SURF4 PAX3 ELK4 SRF PTP4A3 DYSF CLEC2A MTA3 MAF PREX1 SYVN1 NPC1L1 MTAP IL15 TRAF6 MAP3K8 PTEN SMAD4 ZNF768 PTH CST5 CIP2A FZD9 UCP1 S1PR2 IRF8 EPAS1 RIT1 GABARAPL1 EP300 IFIH1 IFNE ERBB3 MEF2C GPAT4 CHEK1 IGF2R CYP51A1 SLC6A2 SPACA6 RBX1 SHC1 NPPB MAP2K5 NPC1 FGD3 HCAR1 SQSTM1 PNPT1 PPARGC1A PRDM1 PROM1 USP4 UPF2 OSMR TLR2 SNCA CTBP1 GLI1 PPARGC1B STMN1 HMGA1 CYP7A1 EPHA2 PTPN1 RAB2A KLB CITED2 MEF2D VTN PSAT1 TOX HSPG2 RPS6KA2 IER3 MEIS2 MYCL PRKAR2B MRTFA GABARAP NLRP11 CBX7 CENPN ATXN2 RASSF1 CDC73 TAB1 PHF8 NKX2-3 DNAJA3 AREG KLF3 ACOX1 DRAP1 CD24 IRF7 PTGER4 ATP1A1 FADD HBEGF FOXO3 FDFT1 CD244 IRF5 CYP19A1 KDM8 HLA-G LEF1 TSPO TREX1 NFYA SAMHD1 PAX7 RBP2 ORMDL3 ERN2 PDIA6 BAG1 KIF3A NR4A1 COL1A1 CASP2 FOXL2 SHH CSF2 SMARCA5 SREBF1 TNFSF12 CAMK2B TRAF3 CNOT7 SPIB ANGPTL4 CXCR4 DNAJB4 GNAQ COG7 LMNB1 CCK FGF21 BMAL1 NFKBIA EXOC8 PPARD SLC18A2 MAPK14 WASF3 ZNF91 VHL KIF21A NGFR RORA SIRT6 EGR2 APC ZNF710 KMT2A MBNL2 BHLHE40 TCF4 MAP2K6 TICAM1 HNF4A RPS15 CREB1 TARDBP NOD1 CLDN3 NONO IL13 CTNNB1 SLC16A3 RAB1B SOCS3 NCOA2 IL2 FZR1 MBTD1 IAPP NXF3 DNMT3A MAP3K7 HSPB6 NLRX1 PAF1 PALMD NFX1 FGF4 PRKAA2 STAP2 LYN IRF2 ZNF528 IL2RG ITK G3BP1 C5 ABCG1 TNFSF13B FOXO1 SKP1 TNFRSF8 NTRK2 HFE MYADM RAF1 GPR132 MTTP F2R TNFRSF17 CTSG KHK TNF ZNF708 IFNA2 IFNL4 RHOA PBK ING4 PPME1 NOC3L IDH3B NR3C2 CCR2 PROX1 TNK1 HAVCR1 IFNB1 TPD52 HDAC1 NEK2 KLF2 ECSIT EMP3 PIK3CG POU4F2 LMO2 CD28 PHIP NRAS YTHDF2 LDLR TRAF2 YTHDC2 OGA ZBTB16 IL21 CBX5 LRBA RNF139 PAK2
Column: elife-100197-fig1-data5.xlsx-SibT21_IFN_CAvsIFN_Upstream-Upstream_Regulator

Genes (1124): SIGLEC1 CHRNA7 NASP MAPKAP1 PXDN ACVR1 CD38 REL TAF4B ABL1 STAT1 RASSF1 WT1 ETV4 PTPN22 ZDHHC21 TRIM14 NSD2 MAP3K14 EIF2AK2 REN ADAM8 LTB4R CTLA4 IRF4 NR1I3 BRCC3 SLC52A1 IRF1 TNFSF12 GMNN NGEF RBM5 WWTR1 ARHGAP21 IL1A PER3 SFTPA1 TRAF3IP2 SFRP5 HTT IL27RA IFNE CLDN7 SOX1 RBP4 ENPP7 BCL11B PCGF2 TLN1 POU4F1 NONO PPP2CA ADORA2A RSU1 NLRC5 MFAP4 IL1R1 BRCA1 WNT1 METTL3 IL22 XIAP IFNA21 SREBF1 FOXP3 SPHK2 EPAS1 TKT SMARCB1 EZR APOA1 PLAT NODAL JUP IKZF2 LTBP1 AATF LGALS12 FOXO1 PTPN6 GNB2 EEF2K POR MTOR NR3C2 EGR3 RIPK2 BLM CDH13 SOX2 HOXA9 CCR6 UCHL1 TFRC KLF5 EIF4E STAT5A BACH2 TNFRSF1A ITGAM A4GALT IFNL4 SMAD7 NRAS ELAVL1 GNAS FSCN1 PNPT1 MAPK9 NFIL3 APOE LRRC32 CUL4B CCL3 SERPINA1 OSMR PDK1 ID3 TP63 PTEN LILRA5 IL31RA RRM2B PYHIN1 CDC73 FCGR2B DNAJB4 BIRC3 IL15 ATG5 BLOC1S6 PTP4A1 EGR1 PDK2 S100A8 LIF GIP ZFPM1 STUB1 PLK1 HNF4A BNIP3L IL27 RPTOR TACR1 CDKN1B CXCL1 NOTCH2 ZDHHC17 SRCAP PANX1 MAX SPI1 NCOA2 CD40LG MXD1 LILRB4 SCARB1 MYC GLIS2 TNFRSF8 NR4A3 RELA HES5 BCL2L11 MBP HIF1A RELB P2RY6 TGM2 HLX PRKCA TM4SF5 TFF2 SST KITLG OXT HPSE PRDM1 TET2 ZBTB10 SAMSN1 USF1 RPL22 TOX PRL CPT2 PIK3CG EPOR IFNA6 PTGER4 PRKACA IL10 OGA CDK19 PAGR1 KDM4D TLR3 TNK1 GFI1 LIN28B ELF4 GPER1 ITGAL MSR1 PPARD EBF3 HBP1 CYBB TIMP3 MAPK7 HHEX TNFSF11 ZBTB7A ZC3H12A NOD1 SLIT2 TP53 RPSA KAT5 ST6GAL1 CTF1 TRIM24 ACTL6A MKNK1 CD2 TAL1 NOD2 RACK1 RNASE2 UBE2I PRKAA1 ACTB HSPG2 STIM1 SELL IRAK1BP1 SNCA EFNA1 TLR2 MAPK14 CBX2 AXIN1 CLEC12A KRIT1 CALR RNASEH2A SGK1 IKBKG SLC27A1 FANCC ATP8A2 IFNA5 ABCD2 ROCK2 ECSIT TYROBP SOX14 LDB1 LGALS1 IL3 SENP6 KRAS PIM1 SUMO3 PTPN11 TNF PRKAA2 NCSTN NCOA1 BTK PRDM16 USP22 ATF4 PRKN IL1B TRIM32 FADD P2RX7 FOXO4 VASP LTA OPA1 PTGS2 GNA14 AKT2 RBPJ OLR1 CD274 EP300 TFEC ESR2 ID2 KIT TRAF6 ITGB2 BRD2 CFTR IL5 RPL13A ZDHHC15 SYVN1 IRF5 NGLY1 CRY2 JAK3 ANGPTL7 MIF GPR15LG IKZF3 ABCD1 NGF NFKB1 RYBP YBX1 MAP3K8 IFNA2 CLOCK VCAN FGF7 SLAMF9 LMNA TRAF5 GRN ARNT FAS ERN1 ZNF366 VAV3 CD276 PRKCQ MAZ GPX1 CD27 CHRNA3 CD80 SMARCC1 IFNW1 RPS6KB1 GPS2 MAP1LC3B FOXP1 IL20RA NOTCH4 CLEC7A KLF10 KCNIP3 CISH NTRK1 CTNNBIP1 PLTP FLT3LG MAVS NR4A2 NPR1 CD34 LCK TAFAZZIN IFIH1 STAT6 CEBPB PIK3R1 FOXC1 JAK1 SERPINE1 NPSR1 ATP6V0A2 TRIM58 ABRAXAS2 PARP9 NFYA ADCYAP1 GABPA TEAD3 IRAK1 FOS TLR7 IL19 CAMP FBXW7 GATA2 IL23A PPP3R1 SRC HSPA9 FBXO44 MMP2 IL21R PKM DEPTOR IL12RB1 HDAC6 RORA VDR IFNL2 MYB NFAT5 IL24 ITK SLC9A3 RNASEL SUMO2 ZFP36 LGALS9 MUC1 CHEK1 MAP2K7 SMAD3 RNF138 OSM NAB2 SMAD4 DDIT3 FCGR2A TNFSF14 PIMREG PAX6 SOX11 C3 MEF2D ACOX1 PDK4 IFNGR2 USP4 MTG1 SAFB IL10RA CUL3 PADI4 IVNS1ABP BHLHA15 PPP3CB KDM4A IRF7 SPAG9 IL6ST SOD1 HSD11B1 BCL2L1 LRBA SAMHD1 TAB1 VTN HCAR1 MNT RETN IFNA4 TAC1 IL21 TRADD NEK7 MLX CNTF MELK CASR POLG2 IL36B SYK DNASE2 IRAK3 FBXO32 PPARGC1A KLF7 UCP1 SP110 TFEB HOXA7 USP18 GPR132 ZSCAN4 RNF181 VEGFA IKZF1 ESRRB PLK2 APBB1 TXNIP IKBKB PTPRJ RAG2 ABCB4 HDAC3 NFKB2 DOCK8 IL13 CITED2 PARP1 BAP1 ATG7 FOXM1 DPP4 MAP3K3 BICD2 MOV10L1 GATA1 GNB1 MAPT PLAU CLPP MYLIP TFPI2 NFKBIA SLC6A4 PRNP MAPK13 POU2AF1 FGF1 STAT4 SHC1 AGT IL2RG ADIPOQ ATM SMPD1 WNT16 PRDM5 MDK GH1 ANXA7 ISG15 TBX21 RGS1 IL32 PIWIL4 BAX PAX3 IL36R JAG2 SH3KBP1 C1QA TNFAIP2 IL11RA ERG MED1 IL10RB LMO2 CORT ZNF335 SOAT1 COL1A2 IFT57 IRF2 MED13 PLA2G6 CEBPA SELPLG TAFA4 TLR4 FZD1 EFNA2 IFNAR2 RAC1 LIPG MAP2K3 APOL1 ADCY7 GSTO1 UBA7 HVCN1 TGFBR2 SREBF2 GFI1B MEF2C DPH5 CD47 IL4 RC3H1 USP19 SPHK1 MSI1 IFNA17 SPIN1 DEK EFNA3 THRB LETMD1 DAXX TBK1 KLF11 PLA2G7 F7 LPL PROCR CRKL SATB1 KLK1 TNFSF10 STEAP3 WNT5A SPON2 CXCR2 ADAP1 PRMT7 SP4 SOCS3 STAT5B CCDC88A CEBPD IL17F TGFB1 NLRP11 PIP5K1B NCF1 PGR OSTM1 CERK CDK6 ATP1B1 ZMPSTE24 ZNF598 RIDA CXCL10 HAVCR2 PAF1 IFNA7 IFNAR1 RARA SYT11 KLF4 MTA1 DGKZ PPP1R15A ZC3H14 RNF111 CLEC10A MSC CACNA1A CCL11 EHMT1 PPARG FBXO42 C1QTNF6 USP25 RANBP3L CXCR4 EZH2 TREX1 OSCAR AOPEP TAP1 ZBED6 STAT2 MERTK GATA3 BCOR CGAS SPINDOC RUNX1 BCL3 IL1RN DOK2 MAOA PF4 ACKR2 CSTB HMGXB4 PHF12 HCAR2 IFNLR1 INSR YWHAZ PPM1L TNFRSF10A ANGPT1 TSN ERN2 ZDHHC11 TICAM1 IL12A CRLF2 CSF1 CTNNB1 CHUK CCN1 FLT4 CDKN2A ICOS LECT2 RHOB PLA2R1 IL38 SLC6A1 ITGAV IFNB1 SELENOS NEIL2 HBB ARL5B MTA3 RIGI CD69 GNAQ PIK3AP1 IGF1 SUPT20H IFNL3 GLI1 ZBTB16 WNT3A KCNJ10 PAX5 UHRF2 BRD4 ATP2B2 EGR2 POU2F2 TANK TYK2 ACAN ERRFI1 POU5F1 MOG ABCB1 AR RB1CC1 TRB HNRNPD HAVCR1 TAC4 ZC3H12C AHR PRKCE TIRAP EGFR RAN C3AR1 ZBP1 ANG FGF2 ESR1 KDM1A SLAMF7 EGF SP3 DUSP11 HMGB1 STING1 CTBP1 DHCR24 PRKCB IRX5 CSF3 BPI JUN TSLP SALL4 TASL NEK10 CCND1 ITGA6 STAG2 PIK3R2 TEF KLF2 RAPSN IL12B ALK GAST NR3C1 ZBTB32 STRA6 AIMP1 DUSP1 IRGM HSF1 NOTCH1 SMARCA5 SOCS6 CD40 SMARCA4 FIGLA FLT1 DHX9 DNMT1 FSTL1 TXN IFNA8 UGCG NTRK2 KLF3 HIC1 ADIPOR1 NKX2-3 JUNB MEF2A FANCA BLOC1S5 TP73 SOCS2 ZDHHC20 EFNA4 ACVRL1 C5 IFNA16 CXCL17 IGF2 ALB IL18 IFNA10 LIPE SQSTM1 HOXA5 HMOX1 NKX3-1 SMAD1 F2R UBE3A FN1 ATAD3A F2 LUM CHKA IL26 SENP3 MMP14 MECOM ISL1 FPR2 IGF2R CDH5 BRAF MMP9 AXL FES CDON CD24 MAPKAPK2 SOD2 NUPR1 TAF6 CERS5 EIF4EBP2 RHO ZBED2 TNFSF13 PGF ITGB3 RAE1 NPFF MICU1 TRIM8 SERPINB7 TAF4 NLRP12 FLT3 MMP13 JAK2 HDAC1 ZNF148 FGD3 CDC42 TRIM38 IL6R TLR9 ETV7 SLC22A5 IFNG FZD9 EGFL7 RNF152 TNFAIP3 TLR5 GNA15 RBCK1 LAMA5 SERPING1 DCAF1 SELP CREM FASLG IFI16 RB1 CD28 TSPO TRIM37 SHARPIN ABCG1 CLIP1 MUC2 CRY1 STAU1 CCL19 TOPBP1 MAGED1 TNFSF13B ACKR1 ZNF281 POU2F1 TCF3 ZAP70 S100A9 TREM1 F13A1 RHOA HUWE1 DNMT3A TAPBP IL2 CD5 RPS6KA4 LRRK2 MYD88 BAK1 CFLAR NLRX1 CARD9 NRG1 PIM2 ELMO1 CBFB IFNL1 STOX1 MALT1 PDE4B COPS5 IL18R1 IMMT TSC22D3 SASH1 MMP8 CCR2 HRAS NMRAL1 TCF4 EIF2AK3 LCOR CRP SOX3 TGFA EBI3 BCL6 RUNX3 MYH6 CLU SIN3B IL7 CX3CL1 IFITM3 CD180 MAPK1 COL18A1 LCN2 ELOA ASCC1 CMTM7 IRF8 TCF20 NELFB CNOT7 TMOD1 BTNL2 GLI3 HSPD1 AMBRA1 PARP14 SLPI SETDB1 MAP2K4 NCOR1 IKBKE IRAK4 KHDRBS2 SPATA2 SP1 CEBPE RNH1 PCSK9 SRPK1 ITPR2 PRKCD BMP7 ARID5A FFAR3 PLK4 CSF2 CREBBP RUBCN TFPI F2RL1 IRF6 ATF3 ACSL4 PTGER2 PLCG2 ZNF395 SIRT1 GLUL NFKBID ELK1 IL6 IL17A PTH ELL2 SLC15A4 TIFA E2F1 FOXD3 APP RBL2 NR4A1 AHNAK IFNA14 CALCA IL2RA PML IRF3 EIF4A1 CD14 NEDD4 NPC1 HSPB2 EPO OAS1 TNFRSF4 AP2M1 CDK4 SP2 TRIM21 ZNF768 AIRE IL33 VAV1 GAPDH PRKCI THPO PTK2B PIAS2 ZFP91 CD4 SMYD5 ERBB2 TOLLIP LEF1 MAP2K6 PTPRC RAF1 EIF4EBP1 NPM1 CTSG RARB NFATC2 GSE1 EBF1 LGALS3 TCF7L2 TERT PIK3CD FANCD2 ATF2 ZBTB20 FOXO3 STAB1 AIM2 SOCS1 ITCH NR1H3 ITIH1 CBX7 ARID3B CUEDC2 LYN PTPRE FGR ZDHHC22 SPARC PHB1 TRA IFNGR1 STAT3 CLCN3 KL PCBP2 CYBA KPNA4 CLCN1 TRPC6 RNASE1 NCOA3 NEK6 TNFSF4 HGF RNASEH2B VIP ANGPT2 CLEC4G MET PIN1 BHLHE40 PDLIM2 GJC1 MARK2 RAG1 LRP5 SLC30A5 FLCN IRF9 DLK1 MAP3K7 CAMK2G AP3D1 HNRNPU CCL21 ETS1 FABP5 HMG20A MYOD1 IFNK CREB1 TSC2 NFATC1 FOXL2 KLF6 DPYSL2 CASP3 HOXA6 VIPR1 SMC3 PIM3 ZNF710 EIF4G2 DICER1 LILRA2 ORMDL3
Column: elife-100197-fig1-data5.xlsx-D21_IFNvsCtrl_Upstream-Upstream_Regulator

Genes (1302): BLACAT1 ITGAV PLAU STAT1 SREBF1 CD3E GHR IRF7 MAPK13 BMPER IFNA2 TP73 RB1CC1 ATP8A2 SMARCA1 TNF PGF GRP STAT3 HERC5 CEBPA GNAQ TRAF6 BCOR NRG2 ZBTB7A CDC73 FANCC BCL2 IFNL2 IKBKG HPGDS CFLAR IL1RN SELPLG RPS6KA2 COPS8 MOG SETD2 NFYA AKAP13 ARRB2 PLCD1 ADIPOQ NR3C1 PDPK1 SCAP UPF1 SHC1 STAT5A TAL1 FGF4 MPL TWIST2 GRIN3A FGF5 MBOAT7 ARRB1 CIP2A PIK3CG MICU1 GAST ATIC HMGA1 BNIP3L KLF2 NR1H3 IL10 EIF4A3 UBE2V1 PTP4A2 DCN PTEN NOTCH4 CUL4A SELL SPP1 NME1 MYSM1 BOK CAB39L FLT3LG NEIL2 PTGS2 RNF139 LTBP4 FCGR2B IFNGR1 SERPINB7 PTPRC A4GALT CLEC2D PIM2 LEP LPL CDC42 SIM1 TOR2A FGD3 GLI3 SOCS3 POU5F1 CASP3 POR RBL1 NELFE IL27RA GFI1B NOTCH2 IL31 CERK NFKBIA LMO2 GNB2 OMG PAF1 ITGB1 OGA GPRC6A IFNAR1 STRA6 RBM5 PTP4A3 PRKCE EPHA4 TIMP3 NCF1 STAG2 ITGAM TLR9 EIF4EBP2 ADAM8 MAP3K8 IRAK1 NLRX1 PDE8A NONO GDF2 GDF9 RPL5 NFKB2 PPARG MAPK3 HBB FAS FCER2 NAB2 CXCL12 SIRT3 CDC14A DRD1 NFAT5 CDKN2A RAC1 ONECUT1 ESR2 FASLG TRIM14 USP22 CAV1 CD209 S1PR2 PIM1 DYRK1A CCL3 CDK4 MEF2D TLN1 SATB1 ETV4 CREM DDB1 ABCB1 IRF4 SMARCA5 RARA DICER1 MAP2K4 HBEGF IGFBP3 HSPB8 BDNF LAPTM4B SP4 CTSZ S100A9 PEX5L WBP2 RASSF1 TRIL ARF6 CORT RPSA FOXC1 TRIM24 TCF7 NGFR LAMP2 APOC1 MBTPS1 MTPN FLT1 PPP2CA PRL TNFSF13B IRAK1BP1 TRAF3IP2 DHCR7 VIPR1 PPARGC1A PRKAR2B ACACB EGR2 ARHGDIA CCL7 TGFB3 GFRA2 TXN TRADD ACKR2 FSCN1 IL32 PSEN1 AZGP1 CD44 ZEB2 FUS AIM2 RACK1 DNAJB4 CREB1 TCF12 ZFP36 TREX1 GNAI2 SKP2 NFATC1 ZBED2 FGFR3 DAB2IP ADRA1A SNX6 NQO1 MANF STX2 CRY1 ANG IL18R1 IFIH1 CDK9 PRKAR1A MYCL PPP1R1B CGAS NFATC2 NR1D1 MAP3K3 BCL6 ELL2 PDGFB CSF1R ITGAX TFAP4 FZR1 VCP ORMDL3 CNTN1 SNAI1 ARID1A PACS1 SLC2A5 NAA30 YARS1 PPARGC1B SST GATA6 MFAP2 MAPK7 BRAF PRKCB RETNLB GNA14 RAB11FIP1 EPO ESR1 MLXIPL HOXA3 S1PR3 CLEC4M INSIG2 IL2 RHEB IL1A UBA7 IFNLR1 EIF2AK3 CISH CSF3 OTULIN APP VTCN1 NEK7 CHRM1 GTF2I IL11RA WWP2 NCOA2 MYD88 UBE2I SREBF2 FASN PTP4A1 PRDM16 TRIM37 IL24 AIP VAV1 CD24 ARHGAP21 FADD TIFA NODAL HDAC3 CCK NDRG1 RBCK1 GNG2 HMGXB4 FZD9 FOXL2 TGFB2 MED26 SUZ12 CYB561A3 CYB5R4 VASP TKT BRCA1 ACACA MFSD2A CDKN1A LDB1 JUND TUG1 STK11 NFKBID OSMR IKBKE DYSF VAV3 ELMO1 CD34 RTKN LGALS3 IL20RA IRF9 ZNF467 TRAF5 USP18 INHBA CSF2RB LIMA1 HSPH1 STMN1 GNL3 PCM1 SMYD5 CYTH1 HOXA11 PARP2 EGR1 MST1R RUBCN MLLT3 CLEC12A ATF4 DUSP5 LAMA5 SGPL1 IL1B PAK1 JARID2 ASCL2 DNMT1 IL2RG LIF EDN3 NR4A1 PI3 GJC1 TCF3 CITED2 CCR5 MCAM DCTN4 IL4 TNFRSF13C MYOD1 POU2F2 FOXO1 CCAR2 CFTR GRK5 GNB1 CHRNA3 KITLG PAEP STAT4 CHUK AHR TP63 AGT IL27 IL26 DYNLL1 RNF20 PPARD NEU1 HSD11B1 OSGIN1 STAP2 MARCHF2 INSR ELL ELOA GAB2 PPP3CB TAFA4 IMMT LITAF CREBBP PRNP NPM1 FOXO4 KCNN4 CTSG RUNX1 SMARCE1 VIP NGLY1 SIN3B SRC CAMP AREG RELA IRF8 IL13 SMPD3 KDM1A CD2 SPOP USF2 PROK2 TLR3 CALCA ESRRA MYB HNF4A SFTPA1 FGF2 PIK3CD TSPO NFE2L2 NCR3 TFRC APOA1 LIPG BHLHE40 WWC1 CACTIN BAG1 E2F3 ULBP1 HSF1 MYC SENP1 TOX IL6 PTPRR ETV1 PTGFR TSC1 TCF4 SCARB1 TRAF1 G0S2 BLVRA FZD7 IGFBP2 MTA1 MINDY3 NFKB1 CBFB RNASEH2B APC MAVS DOCK8 LMNB1 SAFB CKLF KLF10 SLC16A3 CTNNBIP1 NELFCD NHERF2 IKZF1 PIK3R1 CEBPB HSPA9 HOXB4 FBXO25 C1QL1 TXNIP IL25 XIAP SAMHD1 PARP9 SSBP2 NTRK1 PTGER4 TNRC6A IL18 PRDM5 ATP7B HLF GPNMB KCNIP3 SELP JUNB RABL6 DBI LMNA HSPB6 INTS11 SENP3 ITGAL BACH2 EIF6 ACP1 CREB3L2 PLEC IL21 SIRT2 TET2 FLT3 CTNNB1 GPX1 ID2 MYF6 CCR1 STAB1 NF2 ADCYAP1R1 DPP4 HIF1A NBR1 ST8SIA1 SP110 IFNB1 IL10RB EWSR1 WWTR1 EGF TFPI2 CDK2 OCLN ICOS PCGF2 PTPN6 ENPP7 GHRHR SKA3 VEGFA ASAH1 GABARAPL2 BAHCC1 DDX5 IFNK ICAM1 LIPE INS BMP10 PTPRJ TFAP2A RC3H1 SP3 PLD1 CYTH3 HAVCR2 TREM1 BMP15 MIEF2 DNMT3B IGFBP5 RNASE2 CD28 AGPAT1 NKX2-3 STAT2 IKZF2 SOX2 TRIM21 IL12B KPNA4 CD4 SPHK2 GABARAP PRKCI TACR1 MBNL1 TRAF2 MYBL2 NMRAL1 BTNL2 IFNE ELK4 ADD2 PAX7 GATA3 STK4 COL1A1 SLAMF7 NFYB GPR183 HSPD1 FCGR2A TRAF3IP3 IPMK ATF2 SPON2 ETS1 PRKAG3 CD276 FOXA2 FGF7 LEF1 API5 FGR ARID5A TBX21 PDX1 ROR1 GLI2 CBFA2T2 NUPR1 ITGA11 TF ACVRL1 CD5 KPNB1 MALT1 CD38 ATF7 USP8 ETS2 TARDBP TAF6 NOD2 SASH1 POU2F1 SMARCA4 MSR1 PF4 ISG15 ANXA1 ERBB2 ZMPSTE24 HFE KLK6 EPHA2 HOXA9 SUPT20H MTA3 TNFSF10 EIF2AK4 CLEC2A N4BP1 RAP1GAP IL33 C5 BRD4 RRP1B LILRB1 CSF2RA PLA2G4A TRIM32 PXDN MITF CD69 SH3TC2 BRD2 WNT1 SLC40A1 ABCD1 FOS CLIP1 TLR2 NLRP3 CLU RGS19 KCNE3 HNRNPD G6PD ULBP2 IRF1 PIMREG CHD4 MMP14 FOXO3 BMI1 CLOCK GPBP1 NPPB CNOT7 TEAD4 LTBP1 BCL2L11 IRF5 FGF9 TOLLIP ADCYAP1 RHOA KLF15 NELFA CHKB LARP1 XBP1 PROM1 NOSIP RAC2 TAFAZZIN CCL3L3 LGALS1 SPIB TNFSF14 HDAC6 DRAP1 CST5 STUB1 FANCG WT1 MMP13 FGF21 TWIST1 PTH CSF3R HTT MXI1 GAB1 ADAP1 CCR2 CHEK1 SMAD4 SYK KDM5B PSMB10 SLPI SOCS2 CRKL CYP51A1 FGF10 HCAR1 GGA3 HSPG2 IRAK4 RPS6KA1 MUC1 CNTF IL17F BAK1 MVP CTCF NR2F1 GLI1 RBL2 CARD9 ARNT JAK2 ACSS2 RIGI SPHK1 PUF60 SAMSN1 TMEM259 ATG5 ARTN MEF2A DRD2 SPTBN1 IGFBP7 RAN EZH2 EHMT1 ATP1A1 POU2AF1 PRKAA2 GPC3 MEP1B CYSLTR1 LCK RNF185 SUMO1 BTK DAXX CDK2AP1 IKBKB GPER1 SIRT6 QKI STIM2 RETN MMP1 HGF KLF5 LPIN1 SERPINE1 EIF4EBP1 RNASEL SIGLEC1 BRD7 AR FEM1A NCOR2 ELOVL3 LRRC8E NKX3-1 ITCH SOCS1 COPS5 SYVN1 TNFAIP2 STAMBP E2F1 IL5 ADRB3 IRF3 RORA FOXP3 SLC13A1 TNFRSF13B AKT2 CACNA1A BECN1 ALCAM FKBP5 ABCB4 SIRT1 GNLY BCL3 EGFR IKZF3 TAB1 FUT8 IFI16 TBX2 ELOVL2 VCAN MAPK8 DLL4 TNFRSF1A GFI1 TRAF3 FBXO44 CD40LG ECSIT RPS6KA3 PSMD10 MAP2K1 PSMB9 PGR SERPINF1 KRAS PIM3 NCOA1 IDO1 CMTM7 MFAP4 IL1R1 HMGB1 LRRC32 CEMIP CXCR4 KRT19 MAPK14 CDH1 RPL23A RPS6KB1 ATG7 CDK6 TFE3 POMC PFKFB3 MAF CCN1 RUVBL1 APOE MAFF EGFL7 CFL1 ZBTB17 GNA15 MAPK1 PTK2B GCLC TNFSF11 OAS1 RIPK2 TGFBR1 KRT17 ETV7 HDAC5 MRTFB OPA1 DACH1 RB1 GLUL CARM1 CD244 TRIM28 IL17A IAPP NPLOC4 CYLD CALCR NR1H2 PTPN2 KLRB1 RNASEH2A TICAM2 EP300 MAPK9 NPC1 NCR2 IL9 VHL SMPD1 MRTFA BIRC3 ATM YY1AP1 TOP2A CDK19 UCP2 XDH IL12A TSLP MAP2K5 SOAT1 PLA2G10 NEU3 CCL5 CYP19A1 IFNL1 PLK2 KLF3 SLC15A4 JAG1 RNF181 IL7 NFX1 IL6R CYBB CDKN1B PTX3 SFN ADORA3 TSC22D3 TLR4 NOTCH1 PRDM1 RCAN1 PRR11 JUN TSC2 ETV5 PDE4A SFRP1 EZR PLK1 THPO GABARAPL1 NANOG SIRPA DUSP11 PIK3R2 FDFT1 ERN2 SAA1 CPT1B ERG CTBP1 SCD COPS6 CCL2 ING4 S1PR1 LAS1L EEF1D STEAP3 TGFB1 ELAVL1 SMC1A ATN1 OSM PRKCA CXCL3 DGKA SQSTM1 MXD1 PDK1 TFAP2C NRG1 TP53 EBF3 KLB IRS2 HMOX1 HES5 CDC6 HDAC1 IL22 RPTOR NPC2 DEF6 WNT5A TNFSF13 CAMKK1 SMAD2 NCOA3 RBPJ KLF11 CTSB C3AR1 UCHL1 TGM2 F2 MET ZNF382 ITK GATA2 RUNX2 USP19 PRKCQ ATF3 TCF7L2 COL4A1 REN EIF4E LRBA FOXA1 ADRA1D MED1 AFF1 TRIM29 CAMK4 KIF3A CLCN3 TRIM38 ACTL6A ANGPT2 ZBTB10 CCN6 TIGIT SMAD3 NTRK2 CLDN3 BICD2 MAFB GPR132 CTBP2 ZNF710 FOSL1 NPY CNR2 GATA1 FGF1 TLR7 RGS10 CX3CL1 MSC CCND1 SHH JAK3 PRKCZ ZEB1 TRPM3 GPS2 SNCA AFF4 FBXO42 COMMD1 CSF2 ALKBH5 SPI1 GPR15LG TICAM1 FCER1G PRKCD RPS6KA5 NGF ITGB2 MPZ EFEMP1 PKD1 SOX4 NOD1 LDLR LEPR DNMT3A MTOR DDIT3 KLF6 ZUP1 GH1 NR3C2 PAX3 LIN28B NDST1 ZBTB32 ILF3 AGO3 YY1 SERPING1 TCOF1 IL6ST CDC20 UFD1 NPSR1 C1QTNF6 ZNF507 INSIG1 EIF2AK2 YAP1 A2M PARP1 NFKBIB LHX1 GNAI3 MIF ELK1 IRF2 NSD2 DPH5 GZMB RELB ALB CD14 EBI3 FBXW7 STAT5B CLEC11A CUL1 LCN2 TIRAP GNAS TASL IDH2 IFT88 IFNG MAPK12 ERRFI1 EDN1 ZBTB20 MAPKAPK2 RAF1 MAP3K14 TNFRSF8 ZBP1 IL15 STAT6 DUSP16 PPARA TNFAIP3 RND3 LECT2 BAX F2RL3 HAVCR1 CLDN4 LETMD1 IRGM CARD11 MDK EGR3 ZBTB7B F7 DOK2 DGCR8 RET SMAD7 KIT CASR SLC6A1 CD40 IFNA4 HRAS FBXL16 NRAS UHRF2 SPRY2 TBK1 GNA12 RNF138 METTL3 WAS AKT1 GRHL2 E2F4 CRY2 JMY TRIM8 ID3 PLAUR FOXM1 PRMT7 MAP1S FANCA SGPP2 IGF1 HIVEP2 SLC22A5 CASP1 JAK1 MDM2 VDR RPS6KA4 ACVR1C VSX2 ZBTB16 IRAK3 PLK4 PAX5 STING1 AGO4 TRA IFNL4 BDKRB2 STAU1 HLX S100A8 ZBED6 NEK6 PHF6 PNPT1 CXCL2 SP1 WARS1 FUT7 IL3 MMP8 SOX11 PLCG2 FLCN FOXF1 TGFBR2 CTLA4 TERT RNASE1 ALOX5 COL18A1 PPT1 MEOX2 ARNT2 AIMP1 PAK2 DEPTOR CENPN HMG20A CLEC14A PLA2G6 ZNF366 PML ZC3H12A MC1R GCG FN1 ITGB3 PSEN2 SRI ELOVL5 CSF1 DUSP1 MAP3K7 SET SRF EPOR HSPA5 FGFR1 TLR5 STIM1 ESRP2 NFATC3 TRB REL LYN ADGRE2 BPIFB1 GIP EBF1 APEX1 BMAL1 MKNK1
Column: elife-100197-fig1-data5.xlsx-D21_IFN_CAvsIFN_Upstream-Upstream_Regulator

Paper: PMC11810109 (part 2 of 5)
